Source: Rummagene, which extracts columns of genes from supplementary tables. Genes are given as human symbols even where the study used another organism, and not in the table's order.

Genes (29): EIF2S1, EIF4E2, EIF4G1, EIF4G2, EIF5A, KHSRP, RPL13, RPL13A, RPL15, RPL17, RPL18A, RPL26, RPL30, RPL34, RPL36, RPL38, RPL8, RPL9, RPLP2, RPN1, RPS11, RPS19, RPS5, RPS7, SEC63, SRP68, SRPRA, SRPRB, UFL1
Column: 41467_2023_43946_MOESM5_ESM.xlsx-Supplementry_data_2-Supplementary_Data_2
Caption: of proteins co-immunoprecipitated by the vDUB produced by caspase-1 cleavage of the N-terminus (aa 1-**2**)  Supplementary Data 2

Paper: PMC10721647
